Paper: PMC7211339
Gene lists read by software from the paper's tables and supplementary files (Rummagene). Names were converted to human gene symbols, whatever the organism studied; row order is not kept.

Column: 12991_2020_Article_280.nxml--HGNC_symbol
Caption: CACNA**1**  The results of enrichment analysis for genes involved in the pathogenesis of both OCD and BDCACNA1CGRIA1DRD2NOS1SLC18A1HTR2ADRD1GRIK2DRD5HTR1AGRIN2BSLC6A4GRIK3DRD3CNR1ADRA1ABDNFTPH2DRD4GAD1GABRA1NTRK2ACEATXN1CHRNA7CRHR2DBHEFNA5GAD2GRIN2AHTR2CHTR3AOLFM1TNF
Genes (34): ACE, ADRA1A, ATXN1, BDNF, CACNA1C, CHRNA7, CNR1, CRHR2, DBH, DRD1, DRD2, DRD3, DRD4, DRD5, EFNA5, GABRA1, GAD1, GAD2, GRIA1, GRIK2, GRIK3, GRIN2A, GRIN2B, HTR1A, HTR2A, HTR2C, HTR3A, NOS1, NTRK2, OLFM1, SLC18A1, SLC6A4, TNF, TPH2

Column: 12991_2020_280_MOESM1_ESM.xlsx-Book1-BD_genes_from_articles
Caption: obtained through Ensembl genome browser 92. Finally, a list of 397 BD genes and **1**  Additional file 1. The name and references of the genes associated with OCD and BD
Genes (546): ABCA13, ABCB11, ACAA2, ACE, ACSL1, ACTR3B, ADAM12, ADAM19, ADAMTSL3, ADCY2, ADGRB3, ADGRE2, ADRA2A, AFDN, AHNAK, AKAP10, AKAP13, AKAP5, ALDH1L1, AMPH, ANK3, ANKLE1, ANKRD16, ANKRD23, ANKRD30A, ANKRD35, ANO3, ANP32A, ANTXRL, APPL2, ARHGAP18, ARNT2, ASB1, ASMT, ASZ1, ATF6, ATP6V0D1, ATP6V0E2, ATP6V1B2, ATP6V1G1, ATXN1, AUTS2, B3GALT1, B4GALT2, BABAM2, BARX2, BCL11A, BCL2L13, BCL9, BDNF, BHLHE40, BLNK, BMAL1, BMP6, BOLA3, BPGM, BRCA2, BRD1, BSN, BTBD16, BTF3L4, C16orf82, C1GALT1, CACNA1B, CACNA1C, CACNA1D, CACNA2D4, CACNB2, CACNB3, CACNG2, CACNG5, CAGE1, CALD1, CAMKMT, CAMTA1, CAPN10, CAPRIN1, CBLN2, CCDC190, CCDC69, CCL2, CCT5, CCT6B, CDH12, CDH13, CDH19, CDH22, CDH5, CDH7, CEBPB, CENPO, CEP128, CLDN11, CLOCK, CLSPN, CMTM7, CMTM8, CNNM4, CNTNAP2, CNTNAP5, COL11A2, COL13A1, COL18A1, COL28A1, COL2A1, COL4A1, COL4A2, COL6A1, COLEC12, COMT, COQ2, COX10, CPB2, CPEB4, CPQ, CRIM1, CSF2RB, CSMD1, DAG1, DAOA, DCAF12, DCC, DCP2, DCTN5, DDX18, DGKH, DHH, DHRS4, DHX38, DIRAS2, DISC1, DLG3, DMD, DMTF1, DNAJB4, DPP10, DPP6, DPY19L3, DRD1, DRD2, DRD3, DRD4, DTNA, DTNBP1, DUSP1, DYNC1I1, DYNC2I1, DZIP1, ECHDC1, EDARADD, EFNA5, EGFR, EIF2AK2, EIF2S3, ELOVL5, EMP1, EMP2, ENPP5, EPAS1, EPDR1, EPHB4, ETNPPL, ETS2, EVI2B, EXTL1, FABP3, FAM107A, FAM107B, FAM110B, FANCL, FANK1, FAR2, FARP1, FAT1, FAT4, FBH1, FBN1, FBXL3, FBXO16, FBXO38, FBXW11, FERMT2, FGF12, FGFR2, FHIT, FKBP5, FLRT2, FLVCR2, FNDC3A, FOCAD, FOXN3, FOXO6, FOXP1, FRAS1, FRMD1, FYRD1, FZD10, GABRB1, GABRB2, GABRR1, GABRR2, GARNL3, GFRA1, GLT8D1, GLUL, GNA12, GNB3, GNG2, GNG4, GNL3, GPR45, GRIK3, GRIN1, GRIN2A, GRIN3A, GRIP1, GRM3, GRM7, GSK3B, GYPA, H1-0, H1-2, H3-3B, HAS3, HDAC9, HERPUD1, HLA-C, HMGB2, HMGB3, HOXA3, HPS4, HS3ST4, HSP90AA1, HTR1A, HTR2A, HTR2C, HTR3B, HYOU1, ICAM3, IFNG, IFNK, IGFBP7, IGSF21, IL15RA, IMPA2, INTS9, IRF2, IRF8, ITGB6, ITIH1, ITIH2, ITIH3, ITIH4, ITPR2, JAM3, JAZF1, KCNG2, KCNJ6, KCNK10, KCNMB2, KCNT2, KCTD1, KCTD12, KDM5B, KIF25, KLHDC1, KLHL3, KRT3, LAMP3, LARS1, LATS2, LDLRAD4, LGI2, LHFPL3, LHX1, LIMCH1, LINGO2, LMO4, LPIN1, LRP5, LRR1, LRRC36, LRRC8D, LSAMP, LSM7, LYPD5, MACROD1, MAD1L1, MAF, MAGOH, MAMDC2, MAOA, MAP3K21, MAP3K8, MAPK10, MAPK3, MAPK8, MAPRE1, MASP1, MBNL1, MBOAT1, MBP, MCL1, MCTP1, MCUB, MED15, MED30, MKLN1, MSRB3, MTHFR, MTX2, MYO18B, MYO5B, MYT1L, NALCN, NAMPT, NAV2, NCALD, NCAM1, NCAN, NCKAP5, NCOA2, NDUFAB1, NDUFV2, NEDD4L, NEK4, NFIX, NGF, NHP2, NIBAN1, NPAS2, NPAS3, NPHP4, NR1D1, NRG1, NRGN, NRIP1, NTF3, NTMT2, NTNG2, NTRK2, NTRK3, NUF2, NUMB, NUP107, OBI1, OLFM1, OLFM3, OLFML3, OPN5, OTC, OXNAD1, PALB2, PALLD, PARD3B, PBRM1, PCBP3, PCDH15, PCLO, PCSK5, PDGFB, PDIA6, PDLIM5, PER3, PEX2, PFKFB3, PKIA, PLA2R1, PLD5, PLEKHA5, PLXNA2, PNLIPRP1, POLE2, POLR3F, POSTN, PPM1B, PPP1R3B, PRSS38, PSMB9, PSMD11, PTGFR, PTGR2, PTK2, PTPRE, PTPRG, PTPRN2, PTPRU, PWP2, RAB20, RAPGEF4, RASIP1, RBFOX1, RBM4B, RBMS3, RCC2, RCVRN, RELN, RETN, RFTN1, RGS17, RGS5, RHEBL1, RIN2, RIOK1, RNASET2, RNF144B, RNPEPL1, ROBO1, ROR1, RORA, RORB, RPGRIP1L, RSRC2, RYBP, SAMD13, SASH1, SCARA3, SCN7A, SCP2D1, SELENOO, SEMA5A, SERPINA11, SERPINA12, SETD4, SH3GL2, SH3PXD2A, SHANK2, SIAE, SIGLEC6, SIRAL1, SLC12A4, SLC17A3, SLC19A1, SLC1A3, SLC22A15, SLC22A23, SLC2A8, SLC39A3, SLC45A4, SLC4A1, SLC4A4, SLC5A12, SLC6A3, SLC6A4, SLC6A8, SLC8A1, SLCO3A1, SLIT3, SMYD3, SNAP25, SNAP91, SNRNP40, SNX8, SORCS2, SORL1, SOX12, SOX5, SP8, SPAG16, SPATS2L, SPMIP5, SPRED1, SPTBN1, SRSF5, SRSF6, ST8SIA2, STAB1, STK24, SUN5, SVEP1, SYCP2, SYNE1, TACC2, TBC1D15, TBC1D9, TBXAS1, TCAF1, TCF4, TCN1, TDRD9, TENM4, TFAP2E, TFIP11, TH, THAP12, THOC1, THSD4, THSD7B, TIAM2, TIMELESS, TIMP3, TLE4, TMEM132E, TMEM151B, TMEM268, TMEM98, TNF, TNR, TPH1, TPH2, TPP2, TPST2, TRANK1, TRIM38, TRIM9, TRPC4AP, TRPC7, TRPV3, TSN, TSPAN8, TTC27, TUBA1B, TUFT1, TULP4, UBAP2, UBC, UBE2E2, UBE2R2, UGT8, UNC45B, VAV3, VEPH1, VGLL4, VIP, VIPR1, VPS50, VRK2, VWA8, WDR86, WFS1, WHRN, WNK2, WWOX, ZBED4, ZMAT4, ZMIZ1, ZNF236, ZNF274, ZNF284, ZNF385D, ZNF490, ZNF562, ZNF618, ZNF706, ZNF804A, ZXDC

Column: 12991_2020_280_MOESM1_ESM.xlsx-Book1-OCD_genes_from_aticles_and_database; 12991_2020_280_MOESM1_ESM.xlsx-Book1-final_list_of_OCD_genes
Caption: obtained through Ensembl genome browser 92. Finally, a list of 397 BD genes and **1**  Additional file 1. The name and references of the genes associated with OCD and BD
Genes (170): ACE, ADARB2, ADCY8, ADORA2A, ADRA1A, ADRA2A, ADRB1, ADRB2, AFF2, ALAD, ANKK1, APOE, AR, ASTN2, ATXN1, BDKRB2, BDNF, CACNA1A, CACNA1C, CCKBR, CCL2, CCND2, CDH2, CDH9, CHRM1, CHRM2, CHRM3, CHRM4, CHRM5, CHRNA4, CHRNA7, CNR1, COMT, COXFA4, CPQ, CRHR2, CTNNA2, CXCL8, CYP2D6, DAOA, DBH, DLG4, DLGAP1, DLGAP2, DLGAP3, DNM3, DRD1, DRD2, DRD3, DRD4, DRD5, DTNBP1, EFNA5, EGF, ESR1, ESR2, FAIM2, FMN1, FMR1, FOXD4, GABBR1, GABBR2, GABRA1, GABRA6, GABRG2, GAD1, GAD2, GHRH, GNAI3, GNAO1, GNAS, GPR63, GRIA1, GRIA2, GRIA3, GRIA4, GRID2, GRIK1, GRIK2, GRIK3, GRIK5, GRIN2A, GRIN2B, GSTP1, HCN4, HOXB8, HRAS, HRH1, HTR1A, HTR1B, HTR1D, HTR2A, HTR2B, HTR2C, HTR3A, HTR3C, HTR3E, IL1B, IL6, IQCK, KCNN3, KDM4C, KLHL32, KNOP1, LMX1A, MAOA, MAOB, MC4R, MEIS2, MOG, MTHFR, MTNR1A, MTNR1B, NANOGP8, NEUROD6, NFKBIL1, NGFR, NKX2-1, NOS1, NOS1AP, NOS2, NOS3, NPSR1, NRCAM, NTF3, NTRK2, NTRK3, OLFM1, OLIG2, OPRM1, OXTR, PABPC5, PAH, PBX1, PCDH11Y, PDE10A, POMC, PRODH, PSEN1, PTPN1, PTPRD, RAP1GAP, RGS2, RORA, RYR3, SCN2A, SCN5A, SETD5, SGCE, SLC18A1, SLC1A1, SLC1A2, SLC1A3, SLC22A3, SLC6A2, SLC6A3, SLC6A4, SLC6A5, SLITRK1, SLITRK3, SLITRK5, SNAP25, SOD2, SV2A, TOR1A, TPH1, TPH2, TRIM32, TSPOAP1, UCP2

Column: 12991_2020_280_MOESM1_ESM.xlsx-Book1-final_list_of_BD_genes
Caption: obtained through Ensembl genome browser 92. Finally, a list of 397 BD genes and **1**  Additional file 1. The name and references of the genes associated with OCD and BD
Genes (387): AANAT, ABCA13, ABHD2, ACAA2, ACE, ACOXL, ADAM12, ADAMTSL3, ADCY2, ADCY8, ADCY9, ADCYAP1, ADRA1A, ADSL, AKAP5, AKR1D1, AKT1, ALDH1L1, ALDH2, ALOX12, ANK3, ANKRD16, ANKRD23, ANO3, ARHGAP18, ARNT2, ATP1A3, ATP2A2, ATXN1, AUTS2, AVPR1B, B3GALT1, B3GALT5, BCL2, BCR, BDH1, BDNF, BHLHE41, BMAL1, BMAL2, BMP6, BRD1, BSN, BTBD16, CACNA1B, CACNA1C, CACNA2D1, CACNB2, CACNG2, CACNG5, CAMK2A, CAMKK2, CCDC190, CCDC50, CCK, CCL2, CD36, CDH12, CDH13, CHMP1B, CHRNA1, CHRNA2, CHRNA3, CHRNA5, CHRNA7, CHRNA9, CHRNB3, CHRNB4, CIT, CLOCK, CMTM8, CNNM3, CNNM4, CNR1, CNTNAP5, COL11A2, COL28A1, COLEC12, COMT, COX10, CREB1, CRH, CRHR1, CRHR2, CRY1, CRY2, CSF2RB, CSMD1, CSNK1D, CSNK1E, CSNK2A1, CTLA4, CUX2, DAO, DAOA, DBH, DBP, DCAF12, DCC, DCP2, DDC, DDX18, DGCR8, DGKH, DHRS4, DISC1, DLG1, DLG2, DMTF1, DPP10, DPP6, DPYSL2, DRD1, DRD2, DRD3, DRD4, DRD5, DSCAM, DTNBP1, DUSP6, DYNC2I1, DZIP1, EDARADD, EFNA5, EGR2, EGR3, ELAVL2, EPDR1, ERBB4, ETS2, EVI2B, FAAH, FABP3, FAM107B, FAM110B, FARP1, FAT4, FBH1, FBN1, FBXO38, FER1L5, FERMT2, FEZ1, FGFR2, FKBP5, FOXN3, FOXP2, FYRD1, GABBR2, GABRA1, GABRA3, GABRA4, GABRA5, GABRB1, GABRB2, GABRB3, GAD1, GARNL3, GCH1, GFRA1, GNAL, GNB3, GNL3, GPR50, GPR78, GRIA1, GRIK2, GRIK3, GRIK4, GRIK5, GRIN1, GRIN2A, GRIN2B, GRIP1, GRK3, GRM3, GRM4, GRM7, GRN, GSK3B, GUCA1A, HLA-B, HLA-C, HPS4, HS3ST4, HSPA1A, HTR1A, HTR2A, HTR2C, HTR3A, HTR3B, HTR4, HTR5A, HTR6, HTR7, IFNG, IGFBP7, IL15RA, IL1RN, IL2RB, IMPA2, ITIH3, JAM3, KAT5, KCNH7, KCNJ6, KCNK10, KCNN3, KCNQ3, KCTD1, KCTD12, KIF13A, KLHDC1, KRT3, LGI2, LINGO2, LMAN2L, LMO3, LPIN1, LRATD2, MACROD2, MAD1L1, MAOA, MAOB, MASP1, MBP, MCHR1, MLC1, MPPE1, MTHFD1, MTHFR, MTR, MUC4, MYO18B, MYO5B, NALCN, NAPG, NAV2, NCALD, NCAM1, NCAN, NDUFV2, NEK7, NFIL3, NFIX, NGF, NOS1, NOS3, NOTCH4, NPAS2, NPAS3, NPTX1, NR1D1, NR3C1, NRG1, NRG3, NRGN, NRXN3, NT5C2, NTRK2, NTRK3, NUF2, NUMB, OLFM1, P2RX7, PALB2, PALLD, PANX3, PBRM1, PCDH15, PCLO, PDE4B, PDLIM5, PER1, PER2, PER3, PI4KA, PIP4K2A, PLA2G1B, PLA2G6, PLA2R1, PNLIPRP1, PON1, PPP2R2C, PPP3CB, PREP, PRODH, PRSS3, PSMB9, PTPRG, PTPRT, RBFOX1, RELN, RFX4, RGS17, RGS4, RIOK1, RNF144B, RNPEPL1, RORA, RORB, RPTOR, RSRC2, S100B, SCN7A, SEMA5A, SERPINA11, SERPINA12, SGCG, SHANK2, SIAE, SIRAL1, SLC17A3, SLC18A1, SLC22A23, SLC2A8, SLC5A12, SLC6A2, SLC6A3, SLC6A4, SLCO3A1, SLIT3, SNAP25, SNAP29, SNAP91, SOD2, SORCS2, SP8, SPA17, SPAG16, SPATS2L, SPMIP5, SPRED1, SSTR5, ST3GAL1, ST8SIA2, STK24, STK39, SVEP1, SYNE1, SYNGR1, SYNJ1, TAAR6, TACC2, TACR1, TCF4, TDRD9, TENM4, TFIP11, TH, THOC1, THSD4, TIMELESS, TIPIN, TLE4, TMEM151B, TMEM243, TNF, TNR, TPH1, TPH2, TPP2, TPST2, TRANK1, TRIM26, TRPM2, TSNAX, TSPAN8, TSPO, TUBA8, TUFT1, TULP4, UBAP2, UBE2R2, UGT8, VIP, WFS1, WHRN, XBP1, XXYLT1, YWHAH, ZMIZ1, ZNF236, ZNF274, ZNF385D, ZNF536, ZNF804A

Column: 12991_2020_280_MOESM1_ESM.xlsx-Book1-BD-ensembl_gene_id
Caption: obtained through Ensembl genome browser 92. Finally, a list of 397 BD genes and **1**  Additional file 1. The name and references of the genes associated with OCD and BD
Genes (388): AANAT, ABCA13, ABHD2, ACAA2, ACE, ACOXL, ADAM12, ADAMTSL3, ADCY2, ADCY8, ADCY9, ADCYAP1, ADRA1A, ADSL, AKAP5, AKR1D1, AKT1, ALDH1L1, ALDH2, ALOX12, ANK3, ANKRD16, ANKRD23, ANO3, ARHGAP18, ARNT2, ATP1A3, ATP2A2, ATXN1, AUTS2, AVPR1B, B3GALT1, B3GALT5, BCL2, BCR, BDH1, BDNF, BHLHE41, BMAL1, BMAL2, BMP6, BRD1, BSN, BTBD16, CACNA1B, CACNA1C, CACNA2D1, CACNB2, CACNG2, CACNG5, CAMK2A, CAMKK2, CCDC190, CCDC50, CCK, CCL2, CD36, CDH12, CDH13, CHMP1B, CHRNA1, CHRNA2, CHRNA3, CHRNA5, CHRNA7, CHRNA9, CHRNB3, CHRNB4, CIT, CLOCK, CMIP, CMTM8, CNNM3, CNNM4, CNR1, CNTNAP5, COL11A2, COL28A1, COLEC12, COMT, COX10, CREB1, CRH, CRHR1, CRHR2, CRY1, CRY2, CSF2RB, CSMD1, CSNK1D, CSNK1E, CSNK2A1, CTLA4, CUX2, DAO, DAOA, DBH, DBP, DCAF12, DCC, DCP2, DDC, DDX18, DGCR8, DGKH, DHRS4, DISC1, DLG1, DLG2, DMTF1, DPP10, DPP6, DPYSL2, DRC5, DRD1, DRD2, DRD3, DRD4, DRD5, DSCAM, DTNBP1, DUSP6, DYNC2I1, DZIP1, EDARADD, EFNA5, EGR2, EGR3, ELAVL2, EPDR1, ERBB4, ETS2, EVI2B, FAAH, FABP3, FAM107B, FAM110B, FARP1, FAT4, FBH1, FBN1, FBXO38, FER1L5, FERMT2, FEZ1, FGFR2, FKBP5, FOXN3, FOXP2, FYRD1, GABBR2, GABRA1, GABRA3, GABRA4, GABRA5, GABRB1, GABRB2, GABRB3, GAD1, GARNL3, GCH1, GFRA1, GNAL, GNB3, GNL3, GPR50, GPR78, GRIA1, GRIK2, GRIK3, GRIK4, GRIK5, GRIN1, GRIN2A, GRIN2B, GRIP1, GRK3, GRM3, GRM4, GRM7, GRN, GSK3B, GUCA1A, HLA-B, HLA-C, HPS4, HS3ST4, HSPA1A, HTR1A, HTR2A, HTR2C, HTR3A, HTR3B, HTR4, HTR5A, HTR6, HTR7, IFNG, IGFBP7, IL15RA, IL1RN, IL2RB, IMPA2, ITIH3, JAM3, KAT5, KCNH7, KCNJ6, KCNK10, KCNN3, KCNQ3, KCTD1, KCTD12, KIF13A, KLHDC1, KRT3, LGI2, LINGO2, LMAN2L, LMO3, LPIN1, LRATD2, MACROD2, MAD1L1, MAOA, MAOB, MASP1, MBP, MCHR1, MLC1, MPPE1, MTHFD1, MTHFR, MTR, MUC4, MYO18B, MYO5B, NALCN, NAPG, NAV2, NCALD, NCAM1, NCAN, NDST3, NDUFV2, NEK7, NFIL3, NFIX, NGF, NOS1, NOS3, NOTCH4, NPAS2, NPAS3, NPTX1, NR1D1, NR3C1, NRG1, NRG3, NRGN, NRXN3, NT5C2, NTRK2, NTRK3, NUMB, OLFM1, P2RX7, PALB2, PALLD, PANX3, PBRM1, PCDH15, PCLO, PDE4B, PDLIM5, PER1, PER2, PER3, PI4KA, PIP4K2A, PLA2G1B, PLA2G6, PLA2R1, PLCG2, PNLIPRP1, PON1, PPP2R2C, PPP3CB, PREP, PRODH, PRSS3, PSMB9, PTPRG, PTPRT, RBFOX1, RELN, RFX4, RGS17, RGS4, RIOK1, RNF144B, RNPEPL1, RORA, RORB, RPTOR, RSRC2, S100B, SCN7A, SEMA5A, SERPINA11, SERPINA12, SGCG, SHANK2, SIAE, SIRAL1, SLC17A3, SLC18A1, SLC22A23, SLC2A8, SLC5A12, SLC6A2, SLC6A3, SLC6A4, SLCO3A1, SLIT3, SNAP25, SNAP29, SNAP91, SORCS2, SP8, SPA17, SPAG16, SPATS2L, SPMIP5, SPRED1, SSTR5, ST3GAL1, ST8SIA2, STK24, STK39, SVEP1, SYNE1, SYNGR1, SYNJ1, TAAR6, TACC2, TACR1, TCF4, TDRD9, TENM4, TFIP11, TH, THOC1, THSD4, TIMELESS, TIPIN, TLE4, TMEM243, TNF, TNR, TPH1, TPH2, TPP2, TPST2, TRANK1, TRIM26, TRPM2, TSNAX, TSPAN8, TSPO, TUBA8, TUFT1, TULP4, UBAP2, UBE2R2, UGT8, VIP, WFS1, WHRN, XBP1, XXYLT1, YWHAH, ZMIZ1, ZNF236, ZNF274, ZNF385D, ZNF536, ZNF804A

Column: 12991_2020_280_MOESM1_ESM.xlsx-Book1-OCD-ensembl_gene_id
Caption: obtained through Ensembl genome browser 92. Finally, a list of 397 BD genes and **1**  Additional file 1. The name and references of the genes associated with OCD and BD
Genes (171): ACE, ADARB2, ADCY8, ADORA2A, ADRA1A, ADRA2A, ADRB1, ADRB2, AFF2, ALAD, ANKK1, APOE, AR, ASTN2, ATXN1, BDKRB2, BDNF, CACNA1A, CACNA1C, CCKBR, CCL2, CCND2, CDH2, CDH9, CHRM1, CHRM2, CHRM3, CHRM4, CHRM5, CHRNA4, CHRNA7, CNR1, COMT, COXFA4, CPQ, CRHR2, CTNNA2, CXCL8, CYP2D6, DAOA, DBH, DLG4, DLGAP1, DLGAP2, DLGAP3, DNM3, DRD1, DRD2, DRD3, DRD4, DRD5, DTNBP1, EFNA5, EGF, ESR1, ESR2, FAIM2, FMN1, FMR1, FOXD4, GABBR1, GABBR2, GABRA1, GABRA6, GABRG2, GAD1, GAD2, GHRH, GNAI3, GNAO1, GNAS, GPR63, GRIA1, GRIA2, GRIA3, GRIA4, GRID2, GRIK1, GRIK2, GRIK3, GRIK5, GRIN2A, GRIN2B, GSTP1, HCN4, HOXB8, HRAS, HRH1, HTR1A, HTR1B, HTR1D, HTR2A, HTR2B, HTR2C, HTR3A, HTR3C, HTR3E, IL1B, IL6, IQCK, KCNN3, KDM4C, KLHL32, KNOP1, LMX1A, MAOA, MAOB, MC4R, MEIS2, MOG, MTHFR, MTNR1A, MTNR1B, NANOGP8, NEUROD6, NFKBIL1, NGFR, NKX2-1, NLGN1, NOS1, NOS1AP, NOS2, NOS3, NPSR1, NRCAM, NTF3, NTRK2, NTRK3, OLFM1, OLIG2, OPRM1, OXTR, PABPC5, PAH, PBX1, PCDH11Y, PDE10A, POMC, PRKN, PRODH, PSEN1, PTPN1, PTPRD, RAP1GAP, RGS2, RORA, RYR3, SCN2A, SCN5A, SETD5, SGCE, SLC18A1, SLC1A1, SLC1A2, SLC1A3, SLC22A3, SLC6A2, SLC6A3, SLC6A4, SLC6A5, SLITRK1, SLITRK3, SLITRK5, SNAP25, SV2A, TOR1A, TPH1, TPH2, TRIM32, TSPOAP1, UCP2
